Paper: PMC10999537
Gene lists read by software from the paper's tables and supplementary files (Rummagene). Names were converted to human gene symbols, whatever the organism studied; row order is not kept.

Column: fonc-14-1274953.nxml-Table_1-Gene; Table_1.xlsx-Table_S1-Unnamed_2
Genes (20): ALK BCL2L11 BRCA1 CEBPA DPYD ERBB3 ERCC1 ERCC2 ERCC5 GSTM1 GSTP1 KDM5A NQO1 POLE RUNX1 SDC4 TSC2 TTF1 UGT1A1 XRCC1
